Paper: PMC3669416 (part 2 of 10)
Source: Rummagene, which extracts columns of genes from supplementary tables. Genes are given as human symbols even where the study used another organism, and not in the table's order.

Column: pone.0064838.s005.xls-wTP53-COPS5
Genes (210): AKT1, AMFR, AR, ARPC3, ARRB1, ARRB2, BAD, BAG2, BAG6, BAIAP2L1, BCL3, BIRC2, BTRC, C1QBP, CASP8, CBX3, CCDC85B, CCNG1, CDC5L, CDH1, CDK4, CDK5, CDK9, CDKN1A, CDKN2A, CENPA, CGNL1, CHAF1A, CLK2, COP1, COPS3, COPS4, COPS5, COPS6, CREBBP, CRMP1, CSNK2A1, CSNK2B, CTBP1, CTCFL, CTDP1, CUL1, CUL4A, DAZAP2, DDB1, DDX17, EEF1G, EP300, ERBB3, ESR1, FBXW11, FKBP14, FKBP3, FOXO1, FOXO3, FOXO4, GSK3B, H2AC20, H2AX, H2BC21, H3-3A, H3-4, H3C1, H3C6, H4C1, HDAC1, HDAC3, HDAC5, HDGF, HGS, HSP90AA1, HSPA4, HSPA9, IKBKB, IPO13, ITCH, KAT5, KAT6A, KAT8, KIF5B, KIF5C, KLC1, KLHL12, KMT2A, KRT18, LARP1, LRIF1, LUC7L2, LUC7L3, MAGED1, MAP3K14, MAP3K5, MAPK1, MAPK6, MAPK9, MARK3, MCM3, MCM4, MCM5, MCM6, MDM2, MDM4, MED31, MEPCE, MGMT, MORF4L1, MSL3, MTOR, NCOR2, NDEL1, NDRG1, NEDD4, NEDD4L, NEDD8, NGFR, NOP56, NPM1, NR3C1, NUCLEOLIN, PAFAH1B3, PDLIM7, PHIP, PIN1, PLK1, PPFIBP1, PPP2R1B, PPP2R2B, PPP2R2D, PPP4C, PRKCG, PRKCZ, PRMT2, PRMT5, PRPF40A, PSMA3, PSMC3, PSMC4, PSMC5, PSMD10, PTK2, PUF60, RAC1, RACGAP1, RACK1, RAD21, RAF1, RB1, RBBP4, RCC1, RCHY1, RIPK1, RNF185, RNPS1, RPA1, RPA2, RPL23, RPL26, RPL5, RPLP1, S100A4, S100A6, SAT1, SEC61B, SENP3, SF3B3, SFN, SMAD1, SMN1, SRC, SRRM1, SRRM2, SRSF3, STUB1, SUMO1, SUMO2, TAF1, TAF1B, TBP, TERF1, TERT, TNFAIP3, TNFRSF14, TNFRSF1A, TNFRSF1B, TP73, TRAF1, TRAF2, TRAIP, TRIM21, TRIM28, TUBB2A, TUBB3, UBA2, UBC, UBE2A, UBE2D1, UBE2I, UBE2Z, UCHL5, UIMC1, USP28, USP7, VIM, WDR62, XRCC6, YAP1, YWHAE, YWHAG, YWHAQ, YWHAZ

Column: pone.0064838.s005.xls-wTP53-UBC
Genes (212): AKT1, ALB, AR, ARL15, ARRB1, ARRB2, ASF1A, ATM, BAG2, BAG6, BAIAP2, BANP, BAZ2A, BIRC2, BIRC3, BRD2, BRD4, C1QBP, CASP6, CASP8, CBX3, CD27, CDK4, CDK5, CDK9, CDKN1A, CDKN2A, CENPA, CFLAR, CHAF1A, CHEK2, CHGB, CLASP1, CLK1, CLK3, CLSPN, COP1, COPS3, COPS4, COPS5, COPS6, COPS8, CREBBP, CRMP1, CSNK2A1, CSNK2B, CSTF2, CUL4A, DCAF7, DDB1, DDX17, DEK, DIABLO, DISC1, DRC9, E2F1, EEF1G, EEF2, EP300, EPB41L3, ESR1, EXO1, FOXO3, G3BP2, GABARAPL2, GATAD2A, GSK3B, H2AC20, H2AX, H2BC21, H3-3A, H3-4, H3C1, H4C1, HDAC1, HDAC3, HDAC4, HDAC5, HDAC6, HDGF, HGS, HNRNPUL1, HSPA1A, HSPA4, HSPA8, IMMT, INSIG2, IRF8, IRS2, ITCH, KAT2A, KAT5, KAT8, KIAA0408, KLC1, KMT2A, LRIF1, LTBR, LUC7L2, LUC7L3, MAP3K14, MAP3K5, MAPK1, MAPK6, MCM4, MCM5, MCM7, MDM2, MED31, MEPCE, MLLT3, MORF4L1, MORF4L2, MTOR, NCOR1, NCOR2, NDRG1, NEDD4, NEDD4L, NEDD8, NEFL, NOP56, NOTCH4, NR1H2, NUCLEOLIN, OPTN, PARD3, PCNA, PIK3R1, PIN1, PLK1, PML, PPP2R1A, PPP2R1B, PPP2R2B, PPP2R2D, PPP4C, PRKCA, PRKCZ, PRMT5, PRPF19, PSMA3, PSMC5, PSMD10, PSMD11, PSMD2, PSMD4, PTK2, RAC1, RACK1, RAD21, RB1, RBBP4, RBBP7, RCC1, RIPK1, RIPK2, RNF11, RPA2, RPL23, RPL5, RPLP1, RPS27A, RPS3, RPS6KB1, RRP1B, RYBP, SAMSN1, SAT1, SEC61B, SERPINB9, SETDB1, SFN, SH3BP4, SHCBP1, SIVA1, SMARCA5, SMG7, SMURF1, SRC, SRRM1, SRRM2, STAU1, STUB1, SUMO2, TAF1, TAF1A, TAF1B, TBP, TERT, TK1, TNFRSF17, TNFRSF1A, TNFRSF1B, TRAF1, TRAF2, TRIM21, TUBB3, UBC, UBE2I, UBE2U, UBL4A, UCHL5, USHBP1, USP2, VIM, YAP1, YWHAE, YWHAG, YWHAQ, YWHAZ, YY1

Column: pone.0064838.s005.xls-wTP53-CCDC85B
Genes (189): ABL1, AKT1, ALB, AMFR, ANXA7, AR, ARAF, ARR3, ARRB2, ATF3, ATM, BAD, BAG6, BAIAP2, BAZ1B, BIRC2, BIRC3, BRD4, C1QBP, CASP10, CASP8, CBX3, CDC5L, CDK16, CDK4, CDK9, CDKN1A, CDKN2A, CENPA, CLK1, COPS3, COPS4, COPS5, COPS6, CREBBP, CRMP1, CSNK2B, CSTF2, CTBP1, CTDP1, CUL1, DDX17, DIABLO, DNAJB11, E2F1, EEF2, EID1, EP300, ERCC6, ESR1, FBXW11, FKBP2, GABARAPL2, GATAD2B, GSK3B, GTF2E1, H2AC20, H2AX, H2BC21, H3-3A, H3C1, H4C1, HDAC1, HDAC3, HDAC4, HDAC5, HDAC8, HDGF, HEXIM1, HIF1A, HNRNPH1, HNRNPUL1, HSP90AA1, HSPA1A, HSPA8, ING1, INSM1, KAT2B, KAT5, KIF5B, LTBR, LUC7L2, MAP3K14, MAP3K5, MAPK1, MAPK6, MARK2, MCM2, MCM3, MCM6, MCM7, MDM2, MED31, MGMT, MLLT3, MORF4L1, MORF4L2, MTOR, NCOR1, NDRG1, NEDD4, NEDD8, NPM1, NR3C1, NUCLEOLIN, PAK1, PCK1, PCNA, PIK3R1, PPP2R1B, PPP2R2B, PPP4C, PRKCA, PRKCZ, PRMT5, PRPF40A, PSMA7, PSMC1, PSMC3, PSMC5, PSMC6, PSMD2, RAC1, RACK1, RAD21, RAI14, RALY, RBBP4, RBBP7, RBCK1, RCHY1, RIPK1, RIPK2, RMDN3, RNF11, RNPS1, RPA2, RPL5, RRM2B, S100B, SAT1, SERPINB9, SERPINH1, SETDB1, SFN, SMAD1, SMARCA5, SMN1, SMURF1, SNRNP200, SRC, SRRM1, SRRM2, SRSF3, STUB1, STX5, SUMO1, SUMO2, TBP, TERF1, TERT, THAP7, THRAP3, TJP2, TK1, TNFRSF18, TNFRSF1A, TP53BP1, TP73, TRADD, TRAF1, TRAF2, TRIM37, TTR, TUBB2A, UBA2, UBC, UBE2D1, UBE2G2, UBE2I, USP10, USP8, VIM, XRCC6, YWHAE, YWHAG, YWHAQ, YWHAZ, YY1

Column: pone.0064838.s005.xls-wTP53-CUL1
Genes (188): ABL1, AKT1, ANXA7, AQR, AR, ARHGEF2, ASF1A, ATM, ATRIP, BAG2, BAG6, BAZ1B, BCL3, BIRC2, BIRC3, BRD7, BTRC, CASP8, CCDC85B, CDC5L, CDH1, CDK4, CDK9, CDKN1A, CDKN2A, CENPA, CFLAR, CGNL1, CHAF1A, CHEK2, CHGB, CLSPN, COPS5, COPS6, CREBBP, CRMP1, CRTC2, CTBP1, CTBP2, CUL1, CUL4A, DAXX, DCC, DDB1, DEK, DOCK7, EEF1G, EEF2, ELP1, EP300, ESR1, FBXW11, FGFR3, FOXO3, GADD45A, GNAS, GTF2F2, H2AX, H2BC21, H3-3A, H3-4, H3C1, H4C1, HDAC3, HDAC5, HDAC7, HDGF, HGS, HIF1A, HNRNPUL1, HSP90AA1, HSPA4, HSPA8, IGF1R, IKBKB, IMMT, INSIG2, IRF8, ITCH, KAT2A, KAT6A, KAT8, KDM4A, KHDRBS1, KIF5B, KIF5C, KMT2A, KMT5A, KRT18, KRT31, LARP1, LRIF1, LUC7L2, MAP3K5, MARK2, MCM6, MCM7, MDM2, MDM4, MEST, MGMT, MORF4L1, NASP, NCOR1, NCOR2, NDEL1, NDRG1, NOTCH1, NR1H2, NUMB, PA2G4, PAK4, PDCD4, PIK3R1, PIN1, POU5F1, PPP2R1B, PRMT1, PRMT7, PRPF40A, PSMA3, PSMA7, PSMC3, PSMD1, PSMD11, PSMD2, PSMD4, PSME3, PTK2, RAC1, RACK1, RAD21, RAD23A, RB1, RBBP7, RIPK1, RIPK2, RNF11, RNF185, RNPS1, RPA1, RPL11, RPL26, RPL5, RPS27A, RRP1B, RYBP, SAT1, SF3B3, SFN, SMARCA5, SMN1, SRC, SRRM1, SRRM2, STUB1, SUMO1, SUMO2, SUV39H1, TAF1A, TAF1B, TBP, TK1, TNFAIP3, TNFRSF1A, TP53BP1, TP73, TRAF1, TRAF2, TRIM28, TTR, TUBB2A, TUBB3, UBC, UBE2D1, UBE2I, UBE2U, UIMC1, USP2, USP7, WRAP73, XRCC6, YAP1, YWHAE, YWHAG, YWHAQ, YWHAZ, ZNF668

Column: pone.0064838.s005.xls-wTP53-MBIP
Genes (186): ABL1, AKT1, ALB, ANTKMT, ANXA7, AR, ARAF, ATM, BAG6, BAZ1B, BCL3, BCLAF1, BIRC3, BRD7, CASP10, CDK5, CDK9, CDKN2A, COPS6, CREBBP, CRIPTO, CRMP1, CSNK2A1, CSNK2B, CTBP1, CUL1, CUL4A, DAXX, DCAF7, DDB1, DDX17, DISC1, DOCK7, DTX3L, DYRK2, EEF2, EID1, ELP1, EP300, ERC1, ESR1, FBXW11, FGFR3, FOXO1, GADD45A, H2AC20, H3-3A, H3-4, H3C1, H4C1, HDAC1, HDAC4, HDAC5, HDAC6, HDAC7, HDGF, HGS, HIVEP2, HJURP, HNRNPH1, HSP90AA1, HSPA1A, HSPA4, HSPA8, IKBKB, IMMT, ING1, INSIG2, KAT2A, KAT2B, KAT5, KIF5B, KMT2A, KMT5A, KRT85, L3MBTL2, LRIF1, LUC7L2, MAGED1, MAGOHB, MAP3K3, MAP3K5, MAPK1, MAPK6, MARK3, MBIP, MCM2, MCM3, MCM6, MCM7, MDC1, MDM2, MED31, MEPCE, MGMT, MORF4L1, MSL3, NCOR1, NDRG1, NEDD4, NEDD4L, NEDD8, NGFR, NOP56, NOTCH1, NPM1, NR3C1, NUCLEOLIN, PAFAH1B3, PCNA, PELP1, PIN1, PML, PPP2R1B, PPP2R2B, PPP2R2C, PRKCA, PRKCD, PRKCZ, PRMT1, PRPF19, PSMA3, PSMC1, PSMC4, PSMC5, PSMC6, PSMD10, PSMD11, PSMD2, PTK2, RAD21, RAF1, RASSF1, RB1, RFWD3, RNPS1, RPAP1, RPL26, RPL5, RPLP1, RPS6KB1, RPS7, RUNX3, SAT1, SDC3, SETDB1, SFN, SH3BP4, SMAD1, SMN1, SMURF1, SPOP, SRRM1, STUB1, SUMO1, SUMO2, SUV39H1, TAF1B, TANK, TERF1, TERT, TK1, TNFRSF1B, TP53BP1, TRAF1, TRAF2, TRIM13, TRIM28, TRIM37, TSC1, TSC22D1, TSG101, TUBB2A, UBC, UBE2I, UBE2U, UCHL1, USP25, USP7, USP8, VIM, WDR62, XRCC6, YWHAG, YWHAQ, YWHAZ

Column: pone.0064838.s005.xls-wTP53-COPS8
Genes (177): ADRB2, AFDN, AGO3, AKT1, ANP32A, ANTKMT, ANXA7, AR, ARHGEF2, ARPC3, ARR3, ATP5F1A, ATRIP, BAD, BAG6, BAIAP2, BAZ2A, BRD4, BTRC, CASP10, CASP8, CBX3, CCDC85B, CDK5, CDKN1A, CFLAR, CHAF1A, CHEK2, CHGB, COPS4, COPS5, COPS8, CRMP1, CSNK2A1, CSNK2B, CTBP1, CTBP2, CTDP1, CUL1, CUL4A, DAXX, DAZAP2, DCAF7, DDB1, DDX17, DEK, DIABLO, DISC1, EEF1G, EEF2, EHMT1, EP300, ESR1, FGFR3, FOXO1, FRYL, GADD45A, GSK3B, H2AX, H2BC21, H3-4, H3C1, H4C1, HDAC1, HDAC3, HDAC4, HDAC5, HDAC6, HDAC7, HGS, HIF1A, HIVEP3, HNRNPUL1, HSP90AA1, HSPA1A, HSPA8, IKBKB, ING1, KAT2A, KAT2B, KIAA0408, KLC1, KMT2A, KMT5C, LAMA4, LARP1, LRIF1, LUC7L3, MAGED1, MARK2, MCM4, MCM6, MDC1, MDM2, MDM4, MEPCE, MGMT, MORF4L2, MSL3, NASP, NCOR1, NCOR2, NEDD4, NEDD4L, NEDD8, NGFR, NPM1, PA2G4, PAFAH1B3, PARD3, PCK1, PCNA, PDE4D, PLA2G2A, PPP2R1B, PPP2R2B, PPP2R2C, PRKCQ, PRMT1, PRMT5, PRPF40A, PSMA7, PSMC1, PSMC3, PSMC4, PSMD4, RAC1, RACK1, RAD21, RAF1, RB1, RBBP4, RBBP7, RIPK1, RNF185, RNPS1, RPA1, RPL5, RPS3, RPS6KB1, RUNX3, SENP3, SHCBP1, SMAD1, SMN1, SRC, SRRM2, STUB1, SUMO1, SUMO2, TBP, TERF1, THAP7, THRAP3, TP53BP1, TP63, TRADD, TRAF1, TRAF2, TRAIP, TRIM28, TSC1, TSC22D1, TTR, TUBA3C, UBC, UBE2D1, UBE2I, UIMC1, USP28, VIM, XRCC6, YWHAE, YWHAG, YWHAQ, YWHAZ, ZBTB21

Column: pone.0064838.s005.xls-wTP53-C19ORF57
Genes (152): ABL1, AKT1, ANP32A, ANXA7, AR, ARAF, ARHGEF2, BRAF, BRD7, CDC5L, CDH1, CDK4, CHAF1A, CLK3, COPS5, COPS8, CREBBP, CSNK2A1, CSNK2B, CSTF2, CTBP1, DAZAP2, DEK, DNAJB11, DYRK2, E2F1, EEF2, EFEMP2, EP300, ESR1, FGFR3, FOXO1, GATA3, GATAD2A, GSK3A, GSK3B, H2AX, H2BC21, H3-3A, H3C1, H4C1, HAT1, HDAC1, HDAC3, HDAC4, HDAC5, HDGF, HEXIM1, HGS, HNRNPH1, HSPA8, IGF1R, INSIG2, ITPRID2, KAT5, KDM4A, KHDRBS1, KIF23, KIF5B, KMT2A, LRIF1, MAGED1, MAP3K14, MAPK3, MAVS, MCM2, MCM5, MDM2, MED31, MLLT3, MORF4L1, MTOR, NASP, NCOR1, NCOR2, NDRG1, NEDD4, NEDD8, NGFR, NOLC1, NOP56, NOTCH1, NPM1, PA2G4, PABPC1, PAK1, PCK1, PCNA, PHF8, PIK3R1, PIN1, PLA2G2A, PLK1, PPFIBP1, PPM1D, PPP2R1A, PPP2R2C, PPP2R2D, PPP4C, PRPF40A, PSMC1, PSMC3, PSMD11, PSMD4, PTK2, RACGAP1, RAD21, RBBP4, RCC1, RIPK1, RNPS1, ROBO1, RPA1, RPA2, RPAP1, RPL11, RPL23, RPL5, SAMSN1, SERPINB9, SETDB1, SFN, SRC, SRRM1, SRRM2, STUB1, SUMO1, SUMO2, TJP2, TK1, TNFAIP3, TNFRSF14, TNFRSF1A, TNFSF9, TNIK, TP63, TRAF1, TRAF2, TRIM21, TRIM28, UBC, UBE2D1, UBE2I, UCHL5, USP2, USP28, USP7, VIM, WRAP73, YWHAE, YWHAG, YWHAZ

Column: pone.0064838.s005.xls-wTP53-COPS6
Genes (139): AGO3, AKT1, ANP32A, ANXA7, AR, ARRB1, ATF3, ATM, BAG2, BAG6, BAIAP2, BAZ1B, BRAF, BTRC, C1QBP, CALCOCO1, CASP8, CDC5L, CDK4, CDKN1A, CHAF1A, CHEK2, CLSPN, COP1, COPS8, CREBBP, CTBP1, CUL4A, DCC, DDB1, DDX17, E2F1, EEF1G, EEF2, EP300, ESR1, G3BP2, GABARAP, GATAD2B, GSK3B, H2AC20, H2AX, H3-4, H3C1, H4C1, HAT1, HDAC1, HDAC3, HDAC4, HDAC5, HDGF, HGS, HJURP, HMMR, HNRNPH1, HSP90AA1, HSPA4, HSPA8, INSIG2, ITCH, KAT2A, KDM4A, KHDRBS1, KMT2A, LRIF1, LTBR, LUC7L2, MAP3K5, MARK2, MBIP, MCM2, MCM3, MDM2, MDM4, MEPCE, MLLT3, MORF4L2, MTOR, NADK, NCOR1, NDEL1, NDRG1, NEDD4, NOTCH1, NPM1, NR3C1, NUCLEOLIN, PABPC1, PCK1, PCNA, PHIP, PIN1, PPP2R2C, PPP2R2D, PRKCD, PRKCZ, PRMT7, PRP4K, PRPF19, PSMC3, PSMC4, PSMD11, RAF1, RBBP6, RCHY1, RILPL2, RIPK1, RNF11, RNF185, RPA1, RPL26, RPS27A, SERPINB9, SMARCA5, SMN1, SRSF3, STUB1, SUMO1, SUMO2, TAF1A, TBP, TERF1, THAP7, TK1, TNFRSF12A, TNFRSF1A, TNIK, TP53BP1, TP63, TP73, TRAF1, TRAF2, TRIM28, UBC, UBE2D1, XRCC6, YWHAG, YWHAQ, YWHAZ

Column: pone.0064838.s005.xls-wTP53-YWHAQ
Genes (125): ABL1, ALB, ANXA7, AR, ARRB2, ATRIP, BAG2, BAG6, BAZ1B, BAZ2A, BRD2, CASP2, CDC5L, CDK9, CDKN1A, CHGB, CLSPN, CREBBP, CRMP1, CSNK2A1, CTBP1, DDB1, DDX17, DISC1, EEF1G, EP300, ERC1, ESR1, EXO1, GATAD2A, GNL3, GNL3L, GSK3A, GSK3B, H2AC20, H2BC21, H3C1, H4C1, HDAC3, HDAC5, HIF1A, HNRNPUL1, HSPA1A, HSPA4, ING1, IPO13, ITCH, KAT5, KAT7, LBR, MAGED1, MAP3K5, MAPK1, MARK2, MCM2, MCM4, MCM6, MCM7, MDM2, MDM4, MEPCE, MLF2, MTA1, NCOR2, NDRG1, NEDD4, NEDD8, NR3C1, NUCLEOLIN, OPTN, PAFAH1B3, PBRM1, PCK1, PCNA, PDE4D, PELP1, PRKCA, PRKCD, PSMC1, PSMD2, PSMD4, PUF60, RAD21, RAF1, RASSF1, RBBP4, RFWD3, RNF185, RNPS1, RPL11, RPLP1, RPS6KB1, RPS7, SERPINB9, SF3B3, SMARCA5, SPTSSA, SRC, SRGAP2, SRRM2, STUB1, STX5, SUMO1, SUMO2, TANK, TERF1, THRAP3, TK1, TNFAIP3, TNFRSF1A, TNIK, TP53BP1, TRA2B, TRAF2, TRIM28, TSC22D1, TUBB3, UBC, UCHL1, USP2, YAP1, YWHAE, YWHAG, YWHAQ, YY1

Column: pone.0064838.s005.xls-wTP53-KLHL13
Genes (123): ABL1, AKT1, ALB, ANP32A, AR, ARRB1, BAD, BAG6, BCL3, BRD2, BTRC, CASP2, CDK4, CDK9, CDKN1A, CDKN2A, CFLAR, COPS3, COPS6, CREBBP, CRMP1, CSTF2, CTBP1, CTBP2, CUL4A, DAXX, DYRK2, EP300, EXO1, FOXO3, GADD45A, GATAD2B, GSK3B, H2AX, H2BC21, H3-3A, H3C1, H4C1, HDAC1, HDAC4, HDAC5, HDAC8, HGS, HIF1A, HNRNPUL1, HSPA1A, IMMT, KAT2A, KAT5, KAT6A, KDM4A, KIAA0408, KIAA0930, KIF23, KIF5C, KRT18, MAP3K2, MAPK3, MAPK6, MARK3, MAVS, MCM4, MCM6, MCM7, MDC1, MDM2, MEPCE, MGMT, NCOR1, NDEL1, NDRG1, NGFR, NOP56, NR1H4, NR3C1, OPTN, PABPC1, PAK1, PCK1, PCNA, PIN1, PML, PRKCD, PSMA3, PSMC5, PSMD4, PSME3, RASSF8, RB1, RNPS1, RPA1, RPA2, RPS3, RPS7, RUNX3, SAT1, SETDB1, SF3B3, SIVA1, SMAD1, SRC, SRSF3, SUMO1, SUMO2, TK1, TNFSF9, TP73, TRADD, TRAF1, TRAF2, TRIM21, TRIM27, TRIM28, TSC22D1, UBC, UBE2I, UCHL5, USP2, WNK1, XRCC6, YWHAG, YWHAQ, YWHAZ

Column: pone.0064838.s005.xls-wTP53-COPS3
Genes (113): AR, ATM, ATP5F1A, BAG6, BAZ1B, BRD4, CASP10, CASP6, CDKN1A, CDKN2A, CFLAR, CHEK2, COP1, COPS4, COPS5, COPS6, CREBBP, CRMP1, CSNK2A1, CSTF2, DAXX, DAZAP2, DDB1, DEK, DFFA, E2F1, EDN1, EHMT1, EP300, ERCC6, ESR1, FOXO1, FOXO4, H2AX, H3-3A, H3C6, H4C1, HDAC1, HDAC4, HDAC5, HDAC6, HIF1A, HIVEP2, HNRNPUL1, IKBKB, KAT2A, KAT5, KAT8, KIAA0408, KMT2A, KMT5A, L3MBTL2, LAMA4, MAP3K14, MAP3K3, MAP3K5, MAPK6, MCM7, MDM4, MED31, MRPL28, NASP, NCOR1, NCOR2, NEDD4, NEDD4L, NEDD8, NOLC1, NPM1, NR1H2, PAK1IP1, PCNA, PIN1, PLK1, PML, POLR1E, POU5F1, PPP4C, PRPF19, PSMC1, PSMC3, PSME3, RIPK1, RNF185, RPA1, RPL11, RPL23, SERP1, SETD7, SETDB1, SF3B3, SFN, SMAD1, SRC, STUB1, STXBP1, SUMO1, SUMO2, TERF1, TF, TK1, TNFAIP3, TP73, TRADD, TSPAN10, TUBB3, UBC, UBE2A, UBE2U, YWHAE, YWHAG, YWHAZ, YY1

Column: pone.0064838.s005.xls-wTP53-WRAP73
Genes (106): ABL1, AMFR, ANP32A, AR, ARL15, ARR3, BAG6, BIRC2, BRD7, CASP2, CASP8, CDK4, CDKN1A, CDKN2A, CHAF1A, COPS3, COPS5, DDX39B, DEK, DNAJB11, E2F1, EP300, GSK3B, GTF2E1, H3-4, H4C1, HDAC1, HDAC3, HDAC4, HDAC5, HDAC6, HDGF, HIF1A, HJURP, HNRNPH1, HSP90AA1, HSPA9, KAT2B, KAT7, KMT5A, KRT18, LRIF1, MAP3K5, MAPK6, MCM2, MCM7, MDC1, MGMT, MORF4L1, MORF4L2, NEDD4, NEDD8, NOP56, NPM1, NR1H4, PAFAH1B3, PAK1, PAK4, PARP10, PDE4D, PLA2G2A, PLK1, PML, PPP2R1A, PSMC4, PSMC5, PSMD11, PSMD2, RACK1, RASSF1, RB1, RCC1, RNPS1, RPA1, RPAP1, RPL23, RRP1B, SAT1, SETDB1, SMAD1, SMN1, SON, SOX4, SRRM1, SRRM2, STUB1, SUMO2, TAF1, TANK, TNFRSF11A, TRAF1, TRAF2, TSC1, TUBB2A, UBC, UBE2A, UBE2I, UBE2Z, UBL4A, USP7, USP8, XRCC6, YWHAG, YWHAQ, YWHAZ, YY1

Column: pone.0064838.s005.xls-wTP53-DDB1
Genes (108): ABL1, ANXA7, AR, ARRB1, ARRB2, ATM, BAG2, BAG6, BAIAP2, BIRC3, BRAF, CASP8, CCNG1, CDC5L, CDK9, CENPA, CFLAR, CLSPN, COPS4, COPS5, COPS6, CREBBP, CSNK2B, CTBP1, DAXX, DEK, DOCK7, EID1, ESR1, FBXW11, GATAD2A, GNL3L, GTF2F2, H2AX, H3-4, H4C1, HDAC1, HDAC3, HDAC4, HDAC5, HDAC6, HDAC7, HDGF, HIF1A, HSPA4, HSPA8, IGF1R, KMT5C, LRIF1, MAP3K14, MCM3, MCM5, MCM7, MDM2, NEDD4, NEDD8, NPM1, NR3C1, NUCLEOLIN, NUMB, PAK4, PCM1, PHIP, PLK1, PML, PSMC1, PSMD10, PTPRS, PUF60, RAD21, RALGPS2, RBBP4, RBBP6, RBBP7, RCC1, RNF185, RPA1, RRP1B, SERPINB9, SFN, SIRT7, SMARCA5, SMURF1, SNRNP200, SRRM1, STX5, SUMO1, SURF2, SUV39H1, TERF1, THAP7, TNFRSF12A, TRA2B, TRAF2, TRIM21, TSC22D1, TUBB2A, TUBB3, UBC, UBE2I, USP7, VIM, XRCC6, YAP1, YWHAE, YWHAG, YWHAZ, YY1

Column: pone.0064838.s005.xls-wTP53-RCBTB2
Genes (96): AKT1, ALB, ANTKMT, APEX1, AR, BAG2, BAG6, BCL3, BIRC2, BTRC, CASP6, CBX3, CCAR1, CDK9, CDKN1A, CHAF1A, COPS5, COPS6, COPS8, CREBBP, CRMP1, CSNK2A1, CTBP2, CTDP1, CUL1, DHX15, EEF2, EP300, FKBP14, GATAD2B, GSK3B, H2AC20, H4C1, HDAC1, HDAC3, HDAC4, HDAC5, HDAC6, HDAC7, HNRNPH1, HSP90AA1, HSPA1A, HSPA8, ITCH, KAT2B, KAT5, KDM4A, KHDRBS1, KMT2A, KMT5A, LSR, MAP3K2, MAP3K3, MCM2, MCM4, MDM2, MED31, MEPCE, MTOR, NCOR1, NDEL1, NR3C1, NUCLEOLIN, PPIG, PRMT1, PRPF40A, PSMC3, PSMC4, PSMD11, RAD21, RIC8A, RNPS1, RPL23, SAT1, SETDB1, SMAD1, STAU1, STUB1, SUMO1, SUMO2, TAF1A, TAF1B, TERF1, TNFRSF1A, TNFSF9, TP73, TRADD, TUBB2A, UBC, UBE2I, USP2, USP28, USP7, WNK1, YWHAQ, YWHAZ

Column: pone.0064838.s005.xls-wTP53-USHBP1
Genes (93): ABL1, ANXA7, ARAF, ATP5F1A, BAZ1B, BCL3, BIRC3, BRD4, CASP8, CENPA, COPS4, COPS6, CREBBP, DAXX, DCC, DDB1, DIABLO, DNAJC9, EP300, ESR1, FOXO3, FOXO4, GADD45A, GATAD2A, H2AC20, H3C1, H4C1, HDAC1, HDAC3, HDAC4, HDAC7, HDGF, HIF1A, IGF2, ITCH, KAT2B, KAT5, KHDRBS1, LRIF1, MAGED1, MAP3K14, MAP3K3, MCM5, MCM7, MDM2, MTA1, MTOR, NCOR1, NEDD4L, NR1H2, NR1H4, NUCLEOLIN, OSBPL3, PCNA, PDLIM7, PLK1, PSMA3, PSMA7, PSMC4, PSMC5, PSMD2, RAF1, RALGPS2, RBCK1, RFWD3, RIPK1, RMDN3, RPA2, RPS3, SAT1, SERPINB9, SETD7, SF3B3, SIRT7, SRRM2, SUMO2, TAF1, TP63, TP73, TRAIP, TSC22D1, TSG101, UBC, UBE2D1, UBE4B, UCHL1, UCHL5, VIM, XRCC6, YWHAE, YWHAG, YWHAZ, YY1

Column: pone.0064838.s005.xls-wTP53-BTRC
Genes (80): ANXA7, AR, ATM, BAG6, BRD7, BTRC, CDKN1A, CLSPN, COPS8, CSNK2B, CSTF2, DAXX, DNAJB11, DOCK7, EEF1G, ELP1, ESR1, GADD45A, GATAD2A, GATAD2B, H2AX, H3-4, H3C1, H3C6, H4C1, HDAC1, HDAC3, HDAC4, HDAC5, HDAC7, HEXD, HGS, HSPA4, IKBKB, KAT2A, KIAA0408, KLC2, KLHL13, MAP3K5, MAPK3, MCM6, MCM7, MDM2, MGMT, MORF4L1, NCOR1, NDRG1, NEDD8, NUCLEOLIN, PABPC1, PAK1, PRKCB, RACK1, RAF1, RASSF1, RB1, RCC1, RPL5, RPS3, SFN, SH3BP4, SMN1, SNAI1, SNRNP200, STAU1, STUB1, SUMO2, TERF1, TK1, TLX3, TNFRSF11A, TRAF1, TRAF2, TRIM27, TUBB2A, UBC, UBE2I, UBE4B, UCHL1, YWHAG

Column: pone.0064838.s005.xls-wTP53-CUL4A
Genes (71): ADRB2, AKT1, ANXA7, AR, ARR3, ATM, BTRC, CBX3, CD27, CDC5L, COP1, CREBBP, CRMP1, DDB1, DDX17, DEK, DHX15, DOCK7, DYRK2, EEF1G, EHMT1, EP300, GATAD2B, H2BC21, H3-4, H4C1, HDAC4, HDAC5, HDAC6, HGS, HSP90AA1, HSPA1A, ING1, KAT2B, KIF5B, KLC4, KLHL13, MAPK3, MCM4, MDM2, MDM4, MORF4L1, MORF4L2, MYH10, NEDD8, PIN1, PPM1D, PSMC5, RAB11FIP2, RB1, REG1B, RIPK1, RPLP1, RPS6KB1, SEL1L3, SENP3, SMN1, STUB1, STXBP1, SUMO1, THRAP3, TJP2, TNFAIP3, TNFRSF12A, TRA2B, TRIM28, UBC, UBE2I, XRCC6, YAP1, YWHAQ

Column: pone.0064838.s005.xls-wTP53-Unnamed_22
Genes (66): AMFR, ARHGEF7, ATF3, BAG2, BCLAF1, BRD2, CASP8, CNBP, CREBBP, CSNK1A1, CUL4A, EP300, ESR1, FAM13B, FKBP2, FOXO1, FOXO4, H2AX, H3-4, HDAC1, HDAC5, HDAC6, HDGF, HGS, HSP90AA1, IKBKB, KDM4A, KIAA0930, L3MBTL2, LRIF1, MCM5, MDM2, MEPCE, MSL2, NDRG1, NGFR, NPM1, NR1H4, NR3C1, PCNA, PDLIM7, PRKCQ, PRKCZ, PRMT1, RAF1, RB1, RBBP4, RIPK2, RNF31, RPA1, RPS3, SERP1, SETD7, SH3BP5L, SNAI1, SRC, TAF1A, TAF1B, TERT, TNFRSF14, TP53BP1, UBA2, UBC, UBL4A, YWHAE, YWHAG

Column: pone.0064838.s005.xls-wTP53-Unnamed_23
Genes (62): BAG6, BCL3, C1QBP, CDK16, CDKN2A, CFLAR, COP1, CTDP1, DCAF7, DDB1, DYRK2, ESR1, FGFR3, GNL3, HDAC1, HDAC5, HDAC7, HIF1A, HJURP, HMMR, HSP90AA1, ING1, ITCH, KAT2A, KAT2B, KAT5, KAT7, L3MBTL2, LRIF1, MAPK1, MCM3, MCM6, MORF4L2, MSL2, NBL1, NR3C1, PHF8, PI4KB, POU5F1, PPP2R1B, PRMT5, PRMT7, PSMC4, PTK2, PTPRS, PUF60, RBBP4, RPS27A, S100A4, S100A6, SRC, SRRM2, STUB1, SUMO1, TERT, TF, TP73, UBC, USP25, USP8, WDR62, YY1

Column: pone.0064838.s005.xls-wTP53-Unnamed_24
Genes (55): BAG6, BIRC2, BIRC3, BTRC, CREBBP, CRIPTO, CTBP1, CUL4A, DIABLO, ESR1, H2AX, H3C1, H4C1, HDAC1, HDAC4, HDAC5, HDAC6, HSPA1A, INSIG2, INSM1, KAT2B, LAPTM4A, LRIF1, MAP3K5, MAPK1, MDM2, MFAP1, MTA1, MTOR, NCOR1, NOTCH1, NR1H2, PABPC1, PAK1, PRMT1, RABAC1, RAC1, RAF1, RBBP6, RCHY1, RNF11, RPL11, RPL5, RPS27L, SH3BP4, SMARCA5, SRSF3, SUMO1, SUMO2, TAF1A, TBP, TSG101, UBC, VIM, YWHAQ

Column: pone.0064838.s005.xls-wTP53-Unnamed_25
Genes (51): APEX1, BIRC3, BRD2, CASP10, CCAR1, CDH1, DHX15, DISC1, DYRK2, EP300, ERCC6, ESR1, EXO1, GABARAP, GTF2F2, H2AC20, H3-4, H3C1, HDAC5, HDAC6, HDAC7, HIF1A, HJURP, HSP90AA1, HSPA4, KLC1, LBR, LUC7L2, MAPK9, MCM7, MGMT, NDUFA6, NEDD8, OSBPL3, PCNA, PML, PSMA3, PSMD11, RAD21, RBBP4, RPA1, RPL26, RPLP1, RYBP, SENP3, TAF1, THAP7, UBC, UBE2D1, YWHAE, YWHAG

Column: pone.0064838.s005.xls-wTP53-Unnamed_26
Genes (47): ABL1, AFDN, AKT1, BCL3, BRD4, CBX3, CDK4, CDKN1A, CGNL1, COPS5, DTX3L, EDN1, EEF1G, H2AX, H3C1, HDAC1, HIF1A, HSP90AA1, KLC4, LAMA4, MAP3K2, NCOR2, NOTCH1, PARP10, PCNA, PELP1, PI4KB, PML, PRKCZ, PSMC6, RB1, RBBP4, RIPK1, RIPK2, RPS3, SETDB1, SMAD1, SUMO1, TERT, TNFAIP3, TTR, UCHL1, USP7, XRCC6, YWHAE, YWHAQ, YY1

Column: pone.0064838.s005.xls-wTP53-Unnamed_27
Genes (46): ABL1, AKT1, ANXA7, ARHGEF2, BAD, CASP6, CDK16, CDK4, CDK9, CENPA, CLK1, CSNK2B, CUL4A, DDX17, EHMT1, ERCC6, EXO1, GSK3A, H3C6, HDAC3, ING1, KAT2B, L3MBTL2, MAP3K5, MDC1, NDUFB11, NR1H2, PPP4C, PRMT5, PSMD4, PTK2, RBBP4, RIPK2, RPA2, RPL11, RRP1B, RYBP, SAT1, SERPINB9, SNAI1, TAF1A, THRAP3, TP53BP1, UBC, UBE2I, YWHAQ

Column: pone.0064838.s005.xls-wTP53-Unnamed_28
Genes (45): ANKHD1-EIF4EBP3, ANP32A, ATF3, BAZ1B, CASP8, CDK17, CDKN2A, CREBBP, DYRK2, E2F1, ESR1, H3C6, H4C1, HAT1, HDAC5, HGS, HSP90AA1, HSPA4, HSPA8, KAT6A, KDM4A, MAP3K14, MDM2, NOTCH1, PARP10, PIK3R1, PLPP2, PML, PRKCA, PRMT1, RABEP1, RB1, RBBP6, RNPS1, RPAP1, SAMSN1, SETDB1, SF3B3, SUV39H1, TRIM21, TUBB3, UBC, USP7, YWHAG, YWHAZ

Column: pone.0064838.s005.xls-wTP53-Unnamed_29
Genes (40): ANP32A, APEX1, ARRB2, ASF1A, BAD, C1QBP, CEP95, CREBBP, CTCFL, DDB1, ELP1, EP300, ESR1, GSK3B, H4C1, HDAC7, HSPA4, HSPA8, KAT2B, MTA1, NCOR2, NOP56, NPM1, PCNA, PELP1, PRKCD, PRNP, PSMD11, PSME3, RASSF8, RBBP7, RPL5, RPS6KB1, RRP1B, SERP1, SMAD1, STUB1, TAF1B, TRIM37, YAP1

Column: pone.0064838.s005.xls-wTP53-Unnamed_30
Genes (33): ABL1, AKT1, ARRB1, ASF1A, ATF3, BRAF, COPS5, DCC, DISC1, H3-4, ITPRID2, LBR, LRIF1, MCM3, MDC1, MGMT, PAK1, PELP1, PRKCB, PRKCZ, PSMD2, RAB8A, RPL5, SRRM2, SUMO1, SUMO2, SUV39H1, TAF1B, TP53BP1, TRIM28, UBC, XRCC6, YWHAE

Column: pone.0064838.s005.xls-wTP53-Unnamed_31
Genes (32): ARRB2, BCL3, CDKN1A, COPS3, CSNK2A1, CUL4A, DHX15, ESR1, GNAS, GSK3B, H3C1, H4C1, HAT1, HDAC7, MAVS, MDM4, NUCLEOLIN, PSMD2, PTPN3, RACK1, RAF1, RB1, RBBP4, RBBP6, RBBP7, SRRM2, TAF1B, TNFRSF1A, TNFRSF9, TRIM21, USP28, USP8

Column: pone.0064838.s005.xls-wTP53-Unnamed_32
Genes (28): ATF3, EP300, FOXO1, GABARAP, H4C1, HMMR, HNRNPH1, ING1, KAT2A, KIAA0408, LTBR, MSL2, MTA1, NCOR1, NGFR, PA2G4, PSMC5, PSMD4, RACK1, RAD21, RBBP6, RRP1B, SETD7, TAC1, TERF1, UBC, UCHL5, WWTR1

Column: pone.0064838.s005.xls-wTP53-Unnamed_33
Genes (27): C1QBP, CDH1, CDK4, CDKN1A, CREBBP, DTX3L, ESR1, H3-3A, HAT1, HDAC3, HDAC4, IGF1R, KMT5A, MAVS, MGMT, MORF4L1, MPRIP, PRMT1, RAF1, RPL11, S100B, TANK, TRADD, UBC, YWHAG, YWHAQ, YY1

Column: pone.0064838.s005.xls-wTP53-Unnamed_34
Genes (26): AKT1, ATP5F1A, BANP, DYRK1A, E2F1, EPB41L2, GATA3, HDAC3, HDAC5, HSPA1A, KLC1, KMT2A, MDM2, MED31, NADK, NASP, NOMO1, RAF1, RBBP6, RPL26, RPS3, SMAD1, SPOP, SUMO2, TAF1A, UBE2I

Column: pone.0064838.s005.xls-wTP53-Unnamed_35
Genes (25): BRAF, CPAP, EID1, EPB41L3, H4C1, HDAC7, HIF1A, ING1, KAT8, KIF23, KLC2, KMT5B, MAP3K5, OPTN, PAFAH1B3, PELP1, PSMC4, RBCK1, RUNX3, SETD7, SRC, TNFRSF14, TOMM20, TRIM37, UBA2

Column: pone.0064838.s005.xls-wTP53-Unnamed_36
Genes (25): EP300, ERBB3, FKBP3, H2AX, HIF1A, ING1, KIF23, KIF5B, MDC1, MGMT, NCOR1, NPM1, PELP1, PPP2R1A, RBBP4, SMURF1, SRSF10, TAF1, TK1, TMEM102, TNFAIP3, TNFRSF17, TSG101, TTR, UBC

Column: pone.0064838.s005.xls-wTP53-Unnamed_37
Genes (22): CALCOCO1, CHN2, CSNK2A1, EHMT1, EP300, GATAD2A, GNL3, H4C1, HDGF, KIF5B, MAPK6, MDM4, PPFIBP1, PPP2R1B, PSMA3, RCC1, TAC1, TERT, TNFRSF18, UBC, UBE2I, YWHAZ

Column: pone.0064838.s005.xls-wTP53-Unnamed_38
Genes (22): ATP5F1A, BIRC2, E2F1, FAM13B, GATAD2B, GSK3B, GTF2F2, IRS2, MAP3K5, MDM2, NOP56, NPM1, PA2G4, PLA2G2A, RALY, RRM2B, SMN1, SUMO2, TNFRSF1A, UBC, YWHAQ, YY1

Column: pone.0064838.s005.xls-wTP53-Unnamed_39
Genes (23): ANKS1A, ATM, BIRC3, CD27, DDX17, ESR1, FKBP2, MGMT, NR1H4, PML, PSMD1, RABGEF1, RPS3, SIRT7, SMURF1, SNRNP200, STUB1, TBP, TNFRSF1B, TP73, WNK1, XRCC6, YY1

Column: pone.0064838.s005.xls-wTP53-Unnamed_40
Genes (21): CBX3, CDKN1A, EDC3, EP300, HDAC4, ING1, KAT7, MAP3K2, MARK2, MDM2, MFAP1, MGMT, NPM1, NR3C1, PML, PPP2R2B, PRMT1, RFWD3, SEC61B, TERT, THAP7

Column: pone.0064838.s005.xls-wTP53-Unnamed_41
Genes (21): ADRB2, CBX7, CDKN2A, COPS3, CSNK2A1, DDX17, HDAC7, IRS2, KAT2B, KAT5, KIF23, MAP3K3, MAPK1, MDM2, PARD3, PPP2R2C, PPP4C, PSMC5, RAD23A, SRC, SYNPO2

Column: pone.0064838.s005.xls-wTP53-Unnamed_42
Genes (18): BRD4, CTSB, DEK, EEF2, FRYL, GNL3, HIVEP3, KAT5, KIF5B, MDM4, MTA1, NR1H4, PPP2R2D, PSMD11, SUMO2, UBC, UCHL5, XRN1

Column: pone.0064838.s005.xls-wTP53-Unnamed_43
Genes (18): ARAF, DDX27, DHFR, DPT, H3C1, HIF1A, HIVEP2, HSPA8, KIF5C, MAP3K5, MCM2, PRKCA, RB1, SRSF10, TNFRSF9, TP63, UBC, YY1

Column: pone.0064838.s005.xls-wTP53-Unnamed_44
Genes (17): AKAP13, COPS6, DDX39B, FAM13B, FOXO1, H2BC21, HSPA8, INSM1, KAT2B, KMT5B, MYCBP2, NCOR2, PSMD4, SRGN, TNFRSF1A, UBE2I, YWHAZ

Column: pone.0064838.s005.xls-wTP53-Unnamed_45
Genes (17): FOXO1, FOXO3, H3C1, HSP90AA1, HSPA9, IGFBP5, MORF4L2, NCOR1, NOLC1, NPM1, PCNA, PTPN3, SHCBP1, SMARCA5, STUB1, TP73, XRCC6

Column: pone.0064838.s005.xls-wTP53-Unnamed_46
Genes (16): ARHGEF2, CBX3, CGN, COPS6, DAXX, EP300, FOXO3, H2AC20, H3-3A, HSPA1A, KAT7, NEFL, NR3C1, PIK3R1, RAF1, TP73

Column: pone.0064838.s005.xls-wTP53-Unnamed_47
Genes (16): ARPC3, DDX17, ESR1, FOXO4, GATAD2A, HDAC3, HEXIM1, MAPK1, MCM3, MPRIP, NCOR1, NOLC1, PELP1, PML, SFMBT1, SYNPO2

Column: pone.0064838.s005.xls-wTP53-Unnamed_48
Genes (16): BAZ1B, CHN2, CLK1, EDC3, EID1, GATAD2B, KAT6A, MCM6, MCM7, NEDD4L, RALGPS2, RBBP7, SETDB1, SRC, UBE2G2, VIM

Column: pone.0064838.s005.xls-wTP53-Unnamed_49
Genes (15): CLK2, CSNK1D, DAXX, FAM53C, GSK3A, IRS2, KAT6A, NDUFA6, NEDD8, PARD3, RBBP4, TP73, VIM, YAP1, YWHAG

Column: pone.0064838.s005.xls-wTP53-Unnamed_50
Genes (14): AR, CGNL1, CLK3, CTCFL, DDX17, DYRK1A, GSK3B, HNRNPUL1, HSPA4, IGF1R, MDM4, PAK4, TP53BP1, YY1

Column: pone.0064838.s005.xls-wTP53-Unnamed_51
Genes (14): BRD4, CUL4A, DYRK2, H3C1, HIF1A, HNRNPH1, HSP90AA1, IGF1R, KLHL12, MEST, RBBP7, TNFAIP3, TRIM27, TUBA3C

Column: pone.0064838.s005.xls-wTP53-Unnamed_52
Genes (14): BCLAF1, DFFA, DHFR, H3C6, KLHL13, KMT5A, MCM4, NDEL1, PBRM1, PCNA, PLPPR3, RBBP7, TSG101, USP8

Column: pone.0064838.s005.xls-wTP53-Unnamed_53
Genes (14): BCL3, COPS5, DDB1, DENND4A, H3C1, HEXIM1, HSPA4, IGF1R, MAGED1, MAVS, RBBP4, SUMO1, TAF1B, TJP2

Column: pone.0064838.s005.xls-wTP53-Unnamed_54
Genes (13): BAIAP2L1, EP300, FKBP3, FOXO3, GSK3B, H3-3A, PAK1, PRPF40A, RALGPS2, SEL1L3, SMARCA5, THRAP3, USP42

Column: pone.0064838.s005.xls-wTP53-Unnamed_55
Genes (11): AR, BANP, CRTC3, L3MBTL2, NADK, NUCLEOLIN, PAK4, PRPF19, RCC1, TRIM28, UBE2U

Column: pone.0064838.s005.xls-wTP53-Unnamed_56
Genes (13): COPS4, CUL1, DAXX, DISC1, FAM53C, FZD4, HSPA8, NGFR, PCNA, PELP1, PRKCB, SRRM1, TP73

Column: pone.0064838.s005.xls-wTP53-Unnamed_57
Genes (12): CPAP, E2F1, HAT1, HSPA9, KAT2A, MDM2, MTA1, NR1H2, PABPC1, SRRM2, VIM, XRN1

Column: pone.0064838.s005.xls-wTP53-Unnamed_58
Genes (13): CSNK1D, CSNK2B, DEK, EIF5A, GBF1, KHDRBS1, KMT5C, MYCBP2, PPP2R1A, PRMT5, SENP3, SNRNP200, USP8

Column: pone.0064838.s005.xls-wTP53-Unnamed_59
Genes (13): AKT1, BAZ1B, CHAF1A, CHEK2, DISC1, GATA3, IMMT, KAT8, PDCD4, RNPS1, RPLP1, RPS6KB1, SUV39H1

Column: pone.0064838.s005.xls-wTP53-Unnamed_60
Genes (12): BAZ2A, CBX3, CSNK2B, HDAC7, HSPA1A, NADK, NCOR1, NCOR2, PTPN3, RPS27L, SRSF10, YWHAE

Column: pone.0064838.s005.xls-wTP53-Unnamed_61
Genes (13): CBX7, CREBBP, CSNK2A1, EHMT1, H3C1, MPRIP, MTA1, MYH10, NCOR2, PSMC5, RASAL2, SMN1, SUMO1

Column: pone.0064838.s005.xls-wTP53-Unnamed_62
Genes (12): CDK4, CGN, CRB2, CTBP1, HDAC1, NPM1, PELP1, PSME3, THRAP3, TRAF1, VIM, XRCC6

Column: pone.0064838.s005.xls-wTP53-Unnamed_63
Genes (12): FRMD6, H2AC20, H4C1, HDAC3, HDAC8, LUC7L2, MCM2, MCM3, MDM2, MTBP, PYHIN1, S100A4

Column: pone.0064838.s005.xls-wTP53-Unnamed_64
Genes (12): BAD, BRAF, DDB1, EFEMP2, ERCC6, GABARAPL2, GTF2E1, KAT5, MDM4, NASP, SFN, TAF1

Column: pone.0064838.s005.xls-wTP53-Unnamed_65
Genes (11): CTSL, DAXX, EXO1, GNL3, H2AX, NCOR2, PARD3, PSMD1, PTH, RCHY1, TJP2

Column: pone.0064838.s005.xls-wTP53-Unnamed_66
Genes (11): ABL1, ANP32A, GADD45A, HSPA9, MCM3, MORF4L1, MPHOSPH9, PCNA, PPP2R1A, RBBP7, UBC

Column: pone.0064838.s005.xls-wTP53-Unnamed_67
Genes (10): ANTKMT, KIAA0930, MAP3K5, MORF4L2, MYH10, PELP1, RFFL, SETD7, SUV39H1, YY1

Column: pone.0064838.s005.xls-wTP53-Unnamed_68
Genes (10): BAZ1B, CTDP1, EML3, HDAC7, MTBP, NPM1, PELP1, PHF8, PPFIBP1, RIPOR2

Column: pone.0064838.s005.xls-wTP53-Unnamed_69
Genes (10): BAZ2A, CREBBP, CTSL, NEDD8, RPS3, SAMD4B, SIRT7, TJP2, USP28, ZNF668

Column: pone.0064838.s005.xls-wTP53-Unnamed_70
Genes (8): ARRB1, BRAF, CTCFL, EPB41L2, ING1, KAT2B, MTA1, WRAP73

Column: pone.0064838.s005.xls-wTP53-Unnamed_71
Genes (8): ARRB2, CTSB, EPB41L3, EXO1, H2AC20, HDAC1, LUC7L3, VIM

Column: pone.0064838.s005.xls-wTP53-Unnamed_72
Genes (9): BAIAP2, COPS3, COPS5, HDAC3, PRNP, SETDB1, TUBA3C, TUBB2A, UIMC1
